Gene lists read by software from the paper's tables and supplementary files (Rummagene). Names were converted to human gene symbols, whatever the organism studied; row order is not kept.

Genes (206): SLC10A6, SNCA, FRAS1, DMP1, UGT2B4, AASDH, PPAT, FGF5, NAA11, BMP2K, PRDM8, POLR2B, GNRHR, PYURF, THAP9, CWH43, UTP3, HERC5, CXCL11, BMP3, TIGD2, OPRPN, TMPRSS11D, SMR3A, PAQR3, ART3, AMTN, EXOC1, SLC4A4, RASSF6, CNOT6L, KDR, PF4, GRID2, THAP6, G3BP2, CXCL10, DCUN1D4, RASL11B, TMPRSS11F, UGT2B10, SEPTIN11, REST, HSD17B13, CFAP299, FAM13A, UGT2B15, PPBP, AMBN, CSN1S1, CXCL2, NAAA, ARL9, PLAC8, TMPRSS11E, SPP1, SMARCAD1, HNRNPD, SCD5, GSX2, RUFY3, ODAPH, SCFD2, SRP72, CABS1, HERC6, SEC31A, FAM47E, SPATA18, UGT2A1, MRPL1, AREG, UGT2A2, PF4V1, LIN54, SPINK2, PTPN13, MMRN1, TMPRSS11A, CCNI, CSN3, CXCL5, COX18, COPS4, COQ2, NOA1, STAP1, CCSER1, HTN3, TEC, MRPS18C, STATH, HPGDS, ABRAXAS1, YTHDC1, SLAIN2, MOB1B, MUC7, PPM1K, CXCL8, SULT1B1, SRD5A3, IGFBP7, CRACD, EPGN, UGT2B28, PARM1, UGT2B7, GRSF1, NAP1L5, ZAR1, HSD17B11, ANXA3, LRRC66, OCIAD1, CLOCK, MTHFD2L, GC, SULT1E1, C4orf36, NUDT9, NMU, NUP54, HPSE, HOPX, LNX1, MAPK10, IBSP, GPRIN3, ABCG2, ADGRL3, PRR27, SPMAP2L, SHROOM3, UGT2B17, USP46, EREG, FIP1L1, TXK, PDGFRA, ADAMTS3, UBA6, CDS1, RASGEF1B, HNRNPDL, AFF1, SLC10A4, SCARB2, CXCL13, AFM, EPHA5, CHIC2, SMR3B, GK2, PIGY, CSN2, UGT2A3, NPFFR2, TMPRSS11B, ALB, DCK, ENAM, SPARCL1, MEPE, TMEM165, CCDC158, ARHGAP24, ANKRD17, OCIAD2, PRKG2, CXCL9, FRYL, CXCL6, ENOPH1, JCHAIN, TMEM150C, HTN1, ANTXR2, DSPP, RCHY1, PPEF2, SGCB, ATOH1, SOWAHB, CXCL3, ODAM, AFP, PAICS, FDCSP, PDCL2, CXCL1, KIT, BTC, CENPC, WDFY3, CEP135, CDKL2, HELQ, PKD2, UGT2B11, HERC3, SDAD1, CCNG2, KLHL8, TECRL, USO1
Column: BLOODA_ADV-2023-012125-mmc2.xlsx-Sppl_Tabl_S13_focal_genes_del-Unnamed_23

Genes (48): NELFA, ADD1, RNF4, MYL5, NSD2, FGFR3, FGFRL1, POLN, SH3BP2, ATP5ME, CPLX1, ZNF732, ASPNAT, MSANTD1, FAM53A, NICOL1, SPON2, RNF212, UVSSA, MXD4, FAM193A, RGS12, PDE6B, SLC49A3, HTT, TNIP2, LETM1, ZNF595, GRK4, SLC26A1, NOP14, CTBP1, DGKQ, SLC75A1, ZNF721, ZNF141, ZFYVE28, TMEM175, SLBP, PIGG, TACC3, ZNF718, TMEM129, GAK, IDUA, MAEA, PCGF3, HAUS3
Column: BLOODA_ADV-2023-012125-mmc2.xlsx-Sppl_Tabl_S13_focal_genes_del-Unnamed_24

Genes (456): H2AC14, H3C11, COL11A2, ZSCAN31, RXRB, TRIM40, LY6G6D, PIM1, ADGRF1, CCHCR1, LTA, PEX6, H2BC3, SCUBE3, HSPA1B, MDFI, RNF144B, KIF13A, CLPS, AARS2, H4C13, ZSCAN9, POU5F1, AGPAT1, ZNF165, OARD1, HFE, CYP39A1, FANCE, WDR46, HMGA1, GUCA1B, TAP2, NEU1, AGER, GPSM3, SRF, ATXN1, NRSN1, TTBK1, HIVEP1, C6orf47, DEF6, MAPK14, LTB, DDR1, OR10C1, SAPCD1, IP6K3, C6orf136, ABT1, DTNBP1, PTCRA, PEX39, ETV7, PSORS1C1, NFKBIE, H4C6, RBM24, TMEM63B, H2AC6, ZBTB12, LEMD2, RPL10A, OR12D2, CDC5L, TMEM14B, ZFP57, WHR1, TBC1D7, MYLIP, ID4, OR2H2, DDAH2, GMPR, OR11A1, SUPT3H, CRIP3, CCND3, NCR3, MRS2, C6orf15, H2AC13, AIF1, H4C12, APOBEC2, ZNF322, BTN3A3, MRPS18B, KLC4, SYNGAP1, HSD17B8, ZBTB9, NUDT3, PSMB9, OR2H1, ABHD16A, MDGA1, GUCA1A, CMTR1, BLTP3A, RANBP9, LHFPL5, GRM4, H1-3, LRRC73, TCP11, TSPO2, C6orf52, PHACTR1, PI16, SFTA2, HSPA1L, DDX39B, VEGFA, H1-5, NEDD9, PRL, RNF8, DNAH8, H4C7, PRPH2, PPP1R18, ATF6B, OR12D3, FGD2, SAYSD1, KCNK16, MUC21, PSORS1C2, ZNF76, KDM1B, GPX6, RING1, RNF39, TREML1, UQCC2, TRIM15, H2AC11, H4C2, PACSIN1, CAPN11, STMND1, H3C8, MDC1, ABCF1, H3C2, GNL1, H2BC14, SOX4, SKIC2, H4C11, ATP6V1G2, CYP21A2, CARMIL1, TMEM170B, H2BC11, C4A, BICRAL, MTCH1, GCM2, RSPH9, POLR1H, TFEB, GTF2H4, RRP36, ZKSCAN8, BAG6, LSM2, TMEM217, MSH5, ZSCAN12, OR2B2, PRICKLE4, CPNE5, CFB, TCF19, PRRC2A, SRSF3, DHX16, MRPS10, H3C10, APOM, PPT2, LY6G6F, POLH, PAK1IP1, RNF182, GLP1R, GNMT, TREM2, H3C7, H2BC12, EDN1, GPLD1, RPL7L1, MEP1A, RNF5, CUTA, CLIC5, SPDEF, B3GALT4, SLC26A8, H1-4, CSNK2B, PSMB8, OR2J2, H4C3, TMEM14C, H1-2, H4C8, DLK2, MOCS1, HSPA1A, ZKSCAN4, ZSCAN23, GLO1, H3C4, OR2B6, CD83, BTN1A1, C6orf62, OR2J1, NHLRC1, MCCD1, H4C1, PPP1R11, H3C6, DNPH1, PGBD1, NUP153, ELOVL2, H2AC17, ADTRP, DAAM2, EHMT2, ZNF391, SLC17A4, RPS10, BAK1, SMIM13, GTPBP2, BTN3A1, H4C9, DAXX, GMNN, CCDC167, MAS1L, NCR2, H2AC8, C6orf132, HMGN4, MUC22, ABCC10, ILRUN, CNPY3, OR2W1, DXO, RPP21, NFKBIL1, H2AC1, LY6G5C, VARS2, TRIM10, GPANK1, FRS3, PBX2, SLC17A3, H2BC17, PTK7, BRPF3, RPS18, OR12D1, H2BC5, ZFAND3, TRERF1, GABBR1, LY6G6C, PHF1, RCAN2, PLA2G7, NOL7, DCDC2, TREML4, MRPS18A, ZNF311, NRM, JARID2, BNIP5, TAPBP, BYSL, CAP2, PGC, RUNX2, MEA1, CUL9, POM121L2, H3C1, MUCL3, ENPP5, BTN2A1, SIRT5, SRPK1, SNRPC, KIAA0319, TDRD6, KCNK5, SPATS1, ARMC12, SCGN, H2BC9, MRPL14, MCUR1, H4C5, H1-6, E2F3, MICB, TRIM38, KIFC1, OR2J3, TRIM27, FAM8A1, CUL7, TREM1, GPX5, SLC17A1, SLC17A2, KLHDC3, BTBD9, SCAND3, XPO5, H3C3, H2BC1, H1-1, MOG, PPIL1, SMIM29, ADGRF5, PFDN6, TREML2, SLC35B2, TDP2, USP49, ENPP4, BRD2, PPARD, TNF, TRIM39, C6orf89, H4C4, FLOT1, CDSN, H2AC4, CLIC1, TJAP1, RGL2, SYCP2L, TRIM31, NKAPL, SLC29A1, TBC1D22B, NFYA, LY6G5B, ITPR3, OR5V1, TNFRSF21, OR2B3, ZNF318, KCTD20, ZSCAN16, H3C12, FOXP4, PPP2R5D, H2BC13, EGFL8, UBR2, SLC39A7, UNC5CL, NELFE, TAP1, CLPSL1, ZKSCAN3, H2AC15, ANKRD66, MBOAT1, GFOD1, H2AC12, PXT1, ALDH5A1, TSBP1, H2AC16, MPIG6B, STK38, TBCC, CD2AP, BTN2A2, PRSS16, KIF6, YIPF3, VWA7, SLC44A4, TEAD3, POLR1C, PRRT1, TULP1, MLN, H2BC15, TAF8, MAK, LRFN2, PRR3, ZNF184, IER3, ATAT1, MICA, RAB44, TMEM151B, TPMT, PNPLA1, CLPSL2, RIPOR2, C4B, LST1, TOMM6, H2AC7, SLC25A27, TUBB, HDGFL1, SLC22A7, BTNL2, MAPK13, ACOT13, CDKN1A, FKBPL, MAD2L1BP, UBD, MRPL2, CDKAL1, KCNK17, OR14J1, VPS52, MED20, PPP1R10, ANKS1A, VARS1, FKBP5, TNXB, TAF11, DRC5, C2, DEK, TRIM26, BTN3A2, ZBTB22, NOTCH4, HSP90AB1
Column: BLOODA_ADV-2023-012125-mmc2.xlsx-Sppl_Tabl_S13_focal_genes_del-Unnamed_25

Genes (232): PZP, TAS2R46, H4C16, SCNN1A, GPR162, VWF, IQSEC3, ETV6, ARHGDIB, WNK1, NRIP2, KCNA5, RERG, GALNT8, SLCO1B1, GDF3, IAPP, MAGOHB, PRB1, COPS7A, TAS2R50, TAS2R42, NTF3, PYROXD1, ENO2, CCDC77, TAS2R30, KDM5A, ACRBP, PRB2, TIGAR, PLEKHA5, CRACR2A, CLEC6A, CD163, IRAG2, CD69, SLC2A3, CLEC12B, M6PR, ATF7IP, C2CD5, CLEC9A, EMP1, KLRC4, CMAS, VAMP1, GSG1, TAS2R20, FERRY3, TNFRSF1A, SLC6A13, USP5, SLCO1A2, BORCS5, CLEC4D, CREBL2, GABARAPL1, PARP11, KLRD1, ART4, KLRF1, PRB4, C1S, FAM234B, CLEC2A, LPCAT3, TEAD4, IFFO1, SLC2A14, TAS2R13, PDE6H, A2M, SLC6A12, RAD52, ACSM4, ERP27, DDX47, TAS2R7, NDUFA9, LTBR, WBP11, CD27, FOXM1, DERA, FAM90A1, FGF23, GPRC5D, SPSB2, KCNJ8, PTPRO, CD4, DPPA3, PLBD1, GUCY2C, CAPZA3, RERGL, LPAR5, ADIPOR2, LDHB, GPRC5A, TULP3, CDKN1B, CHD4, C3AR1, ANO2, PIK3C2G, P3H3, TAPBPL, CLEC4E, EIF2S3B, OLR1, PTMS, HEBP1, CD163L1, MANSC1, FKBP4, TSPAN9, LRP6, NANOGP8, CLEC7A, PRMT8, C1R, KLRC1, PRH1, C1RL, AKAP3, KLRC3, CLEC1B, ZNF384, SLCO1B3, RIMKLB, B4GALNT3, CCND2, NANOGNB, ING4, NOP2, LAG3, EMG1, CLEC4C, MGP, ZNF705A, H2AJ, GPR19, TAS2R19, STYK1, KLRF2, KCNA6, CLEC12A, RBP5, PLEKHG6, ERC1, NINJ2, LRTM2, SMCO3, CLEC4A, MGST1, PTPN6, MFAP5, TAS2R14, PHB2, TAS2R43, RHNO1, RECQL, CLEC1A, GRIN2B, NANOG, NCAPD2, CLEC2D, SPX, PRB3, FGF6, ATN1, KCNA1, BCAT1, ETNK1, TAS2R8, GAPDH, YBX3, WNT5B, STRAP, LMO3, KLRB1, APOLD1, C12orf60, TPI1, GOLT1B, PDE3A, ITFG2, NECAP1, PRR4, LRRC23, PHC1, SLC15A5, CD9, PRH2, ST8SIA1, PEX5, KLRG1, CACNA1C, AICDA, SLCO1C1, MLF2, EPS8, CLSTN3, GNB3, AEBP2, CLEC2B, CDCA3, DUSP16, A2ML1, KLRK1, TAS2R9, RAD51AP1, TAS2R31, ABCC9, C12orf57, PIANP, FBXL14, DYRK4, APOBEC1, CACNA2D4, KLRC2, GYS2, PLCZ1, BCL2L14, DCP1B, FOXJ2, TMEM52B, MRPL51, TAS2R10, SOX5
Column: BLOODA_ADV-2023-012125-mmc2.xlsx-Sppl_Tabl_S13_focal_genes_del-Unnamed_26

Genes (745): ARHGAP23, PGAP3, HOXB4, SDF2, NARF, B4GALNT2, STXBP4, GNA13, TBC1D3B, CFAP97D1, HOXB9, DYNLL2, VCF1, RAB37, EPOP, LIMD2, LYZL6, FKBP10, PDE6G, TBC1D3H, RPS6KB1, KRT37, ATP6V0A1, RGS9, KRT31, P4HB, KCNJ16, PIGW, NBR1, NME1, MYO18A, TEX19, ASPSCR1, PLXDC1, CSH2, SCPEP1, LASP1, WNK4, GAA, KRT12, SECTM1, FSCN2, PRKCA, ABCA9, SLC38A10, PIPOX, EFCAB5, TMEM132E, LRRC3C, ATP5PD, GPR142, CSHL1, SLC16A5, FTSJ3, USP36, FLOT2, LLGL2, KRT38, ALYREF, TOB1, ARHGAP27, HSPB9, TEPSIN, GPRC5C, CD300LF, ABCC3, TTLL6, RECQL5, GRB2, HDAC5, MLLT6, SLC4A1, SUPT4H1, ABI3, CORO6, GPS1, COPZ2, DNAI2, RFFL, PRAC1, IL40, ENDOV, KIF2B, TMC8, GRN, C17orf58, PROCA1, TEX2, SLFN14, RPL19, KRT26, METRNL, APPBP2, NPB, PSMD11, MBTD1, ITGA2B, FZD2, OGFOD3, CCL7, PRKAR1A, PSMD3, ITGA3, GH2, PLEKHH3, HID1, LMTK1, ARL5C, C17orf67, ARHGDIA, CDC27, HNF1B, KIF19, SAMD14, CHMP6, VMP1, TLK2, KRT28, CRYBA1, ERAL1, SEPTIN4, IGFBP4, RPTOR, CSH1, HEXIM1, LGALS3BP, ABCA5, CD300LG, FAM117A, NAT9, CSNK1D, SEPTIN9, PYCR1, CHAD, ZACN, RARA, MED13, HOXB8, GIP, FOXJ1, TNRC6C, HEATR6, C1QTNF1, PPP1R9B, RPL38, NME2, GHDC, KCNH6, NAGS, MPP2, LRRC45, ACOX1, HSD17B1, UTS2R, RHBDF2, ACTG1, CSF3, CD7, MTMR4, JPT1, TRIM37, SPMAP1, LRRC37A2, ERBB2, MLX, LRRC37B, NPTX1, UBALD2, MEOX1, PPP1R1B, PHF12, CDC42EP4, ARL16, ERLN, MCRIP1, SPATA20, TMEM101, CRLF3, HOXB13, KCNH4, APOH, MSI2, TMEM92, CAVIN1, KRT27, SRCIN1, IGF2BP1, PPM1E, GAST, EFCAB13, MAP3K14, PRR15L, MMD, BRCA1, KRT40, TBCD, PSME3, CCDC43, LRRC46, CBX4, TLCD1, CACNG4, TOP2A, PCYT2, ABCA6, DUS1L, KRT222, HROB, DHX58, YPEL2, TMEM235, GJD3, HOXB1, SIRT7, CCL4, CCL3L3, TBC1D3, DUSP3, FMNL1, AOC2, TAOK1, DUSP14, CRHR1, SP6, ARL17B, NEUROD2, UTP18, AMZ2, MYCBPAP, CARD14, UBE2Z, ABCA10, TUBG1, CCDC137, CBX8, METTL23, SNX11, SLFN11, ATAD5, ITGB4, SKAP1, ST6GALNAC1, CUEDC1, STAT5A, CCDC200, FAM171A2, SNF8, SLC26A11, DNAH17, NKIRAS2, ARL4D, TACO1, ASIC2, ZNF385C, CASKIN2, GIT1, ARSG, GGNBP2, TMEM100, AXIN2, MRC2, DHRS11, KRT17, SLC35G3, PITPNC1, BECN1, CBX1, KRT19, KANSL1, KRT14, CCL8, TANC2, KRT36, MED24, EVI2B, CCDC40, PSMB3, SMIM5, OMG, G6PC3, LRRC37A, SPATA32, SOCS7, PRR11, UNC119, C17orf75, HELZ, CD300E, OTOP3, FDXR, PHOSPHO1, CCR7, NACA2, CA4, SOX9, MXRA7, CA10, KRT23, CEP95, RBFOX3, ABCA8, GAS2L2, MRPS23, TIMP2, SMARCE1, DNAJC7, CCL16, TUBD1, MFSD11, SLC16A6, TSPAN10, ANKRD40, KRT34, DHX8, PHB1, EXOC7, SSTR2, SPOP, COL1A1, HEXD, IFI35, PCGF2, STARD3, TTYH2, UNC45B, ABHD15, TNS4, CCL2, SLC25A19, AFMID, GJC1, SLC39A11, RHOT1, CNTD1, MTNAP1, GPR179, CYB561, CNTNAP1, TBX4, JMJD6, USP32, CDK3, RETREG3, UBE2O, DHX40, TBC1D3G, SYNGR2, ZNF830, CCL14, ADAM11, MRPL10, CCDC47, DCAKD, SCRN2, JUP, EME1, GRIN2C, TOM1L1, ACLY, CYTH1, NFE2L1, KLHL11, HEATR9, CD300LD, GCGR, PLEKHM1, CYBC1, CWC25, CCL3L1, CCT6B, KRT35, NDUFAF8, CCL4L1, AATF, MIEN1, PIP4K2B, OSBPL7, DLX3, BPTF, FBXL20, GFAP, CBX2, SRP68, BTBD17, MED1, HSF5, SLFN12L, TMEM94, HOXB3, LSM12, RPL23, SEC14L1, TMC6, CALCOCO2, RUNDC1, SLFN5, LIG3, KRT13, ANKFN1, PNPO, MSL1, CD79B, TRIM65, RPRML, DLX4, PRR29, CCL23, PPY, TBC1D16, KPNB1, SMURF2, HLF, FOXK2, PYY, SPACA3, NAGLU, ITGB3, KRT39, SPHK1, RAPGEFL1, KPNA2, KCNJ2, GRB7, RSAD1, OR4D1, CCR10, SUPT6H, PTGES3L, BAIAP2, H3-3B, TADA2A, PSMC3IP, CCL1, MAFG, ANKRD40CL, NUFIP2, LRRC37A3, TCAP, RASL10B, OR4D2, KRT25, KCTD2, RND2, HOXB2, MKS1, DBF4B, MAPT, LHX1, GDPD1, TBC1D3C, PGS1, BLTP2, MRPL12, RAD51D, RAD51C, RAB11FIP4, SUMO2, NR1D1, FADS6, ADAP2, SLFN12, FOXN1, RNFT1, TRIM25, GSDMA, DDX52, PEX12, PRPSAP1, TSEN54, CD300LB, SGSH, PRCD, ANAPC11, RAC3, XYLT2, RNF213, CACNG5, TP53I13, CCL4L2, EPX, C1QL1, CANT1, IKZF3, NEK8, NOG, TBKBP1, FBF1, HOXB5, BIRC5, INTS2, GPATCH8, SGCA, SLC35B1, PCTP, EFTUD2, CISD3, KAT7, CACNB1, EFCAB3, TBX2, MPP3, MRPL27, CDC6, GH1, BLMH, ACSF2, SLC38A12, PSMC5, ODAD4, LUC7L3, CDK12, DGKE, TUBG2, DCAF7, GOSR2, CASC3, MRPL38, CACNG1, ZNF652, CPD, TMEM98, EVPL, NPLOC4, SLFN13, GOSR1, MYO19, NT5C3B, ENGASE, AARSD1, ICAM2, NXPH3, LRRC59, STAC2, MYADML2, COIL, KRT33A, PNMT, CCDC57, CDK5RAP3, KRT15, SCN4A, NMT1, MRPS7, FBXO47, MYO15B, PGBDF, MYO1D, FAAP100, KRT24, NPEPPS, C17orf78, SPPL2C, ATP5MC1, COASY, AOC3, STAT3, GALR2, ARMC7, STH, OTOP2, RAB40B, VAT1, CACNA1G, UBTF, SYNRG, SLC6A4, TMUB2, PTRH2, CDR2L, RDM1, SOCS3, ZNF207, MRPL58, HAP1, TEFM, TRAF4, WIPF2, ANKRD13B, SMARCD2, KRT20, SMG8, P3H4, HOXB7, TAF15, KRT33B, FAM222B, CEP112, MRPL45, HGS, CCL13, ENPP7, CPSF4L, FASN, LASP1NB, RPL27, DDX5, MPO, MRM1, HEXIM2, ZNF750, OXLD1, KLHL10, ERN1, PIGS, SLC25A10, SUZ12, ATXN7L3, TBX21, SPAG9, NLE1, GALK1, WFIKKN2, POLG2, ZNHIT3, CD300A, KRT16, WNT9B, KAT2A, UNK, TEX14, CHCT1, DCXR, G6PC1, RAMP2, ZPBP2, EVI2A, SDK2, DNAAF19, ARL17A, TMIGD1, CYGB, RSKR, AP2B1, WBP2, FN3K, FNDC8, QTGAL, WIPI1, ACACA, RFNG, NT5C, GGA3, ORMDL3, SKA2, MEIOC, CCL11, PPP1R27, MAP2K6, CDK5R1, HCRT, SEZ6, RNF157, TAC4, PLCD3, HIGD1B, LPO, METTL2A, PPM1D, TRIM47, NUP85, COA3, VEZF1, FN3KRP, SLC25A39, ST6GALNAC2, STRADA, GSDMB, ETV4, THRA, KRT32, CCL18, MMP28, CD300C, QRICH2, MAP3K3, KRT10, TK1, EPN3, AKAP1, ACE, BRIP1, TSPOAP1, SOST, RAB5C, USH1G, MIF4GD, TBC1D3F, SP2, UTP6, SPAG5, TMEM106A, NF1, COG1, CCL15, RAB34, NSF, NHERF1, WDR45B, HOXB6, KRT9, DDX42, EIF4A3, PDK2, RNF135, SRSF1, NSRP1, MYL4, STAT5B, CNP, DHRS13, SLC16A3, MARCHF10, RPL23A, MILR1, ASB16, NGFR, MGAT5B, GNGT2, UNC13D, SSH2, EIF1, KIF18B, RUNDC3A, FAM187A, VPS25, CLTC, EZH1, PSMD12, SRSF2, ACBD4, RHBDL3, AANAT, CCL5, ALDOC, NOL11, COPRS, NOTUM, WNT3, CCL3, COX11, FAM20A, BCAS3, TEN1, SAP30BP, RNF43
Column: BLOODA_ADV-2023-012125-mmc2.xlsx-Sppl_Tabl_S13_focal_genes_del-Unnamed_27

Genes (240): WNT8A, CKMT2, PRR16, SNX24, CYSTM1, KIAA0825, SHROOM1, FTMT, SMAD5, SPMIP10, BRD8, SRFBP1, CCDC112, CTNNA1, CDC25C, NEUROG1, CHSY3, HARS2, GRAMD2B, ZMAT2, CEP120, GPR150, PPP2CA, IL3, PPIC, ZCCHC9, TNFAIP8, SLC35A4, ECSCR, SLC22A5, PPIP5K2, EGR1, WDR36, CHD1, P4HA2, C5orf24, IGIP, LECT2, NRG2, SLCO6A1, ZCCHC10, AFF4, HNRNPA0, UBE2B, REEP2, CCNI2, PSD2, KIF3A, ISOC1, VDAC1, ARB2A, TXNDC15, ADAMTS19, CAMK4, VCAN, LYSMD3, C5orf15, PAM, GDF9, CTXN3, PDLIM4, FNIP1, SLC25A48, PITX1, EPB41L4A, CETN3, TMEM161B, NUDT12, TMCO6, HSPA4, JADE2, LVRN, STARD4, FBN2, TICAM2, IL9, MBLAC2, SOWAHA, SEMA6A, FAM174A, ZNF474, TGFBI, CD14, RASGRF2, SKP1, STING1, PKD2L2, LYRM7, MAN2A1, DDX46, RGMB, RFESD, TSLP, SLC27A6, SRA1, TCF7, DMXL1, SPOCK1, DTWD2, FAM53C, ARSK, LMNB1, CDC42SE2, MATR3, ACOT12, TRPC7, PROB1, PJA2, TSSK1B, MZB1, POLR3G, COMMD10, ERAP2, LEAP2, SRP19, PAIP2, SSBP2, HBEGF, NDUFA2, PURA, LIX1, POU5F2, YTHDC2, IL13, TIFAB, SPATA9, MACROH2A1, AP3S1, MYOT, SLC23A1, ADGRV1, REEP5, ATG12, FAM170A, NREP, IL5, UBE2D2, LOX, SKIC3, CDO1, GIN1, DCP2, SLF1, ACSL6, PHAX, SEPTIN8, MEF2C, KCNN2, TMEM232, SIL1, RIOK2, KIF20A, KDM3B, EIF4EBP3, SNCAIP, RASA1, EFNA5, DCANP1, FER, RAD50, MARCHF3, LRRTM2, PGGT1B, MACIR, PCSK1, SAR1B, SPATA24, HSPA9, SEC24A, PRDM6, CXXC5, SLC12A2, CSF2, WDR55, C5orf63, CCNH, PFDN1, PCBD2, MCC, CAST, FBXL17, APBB3, DHFR, HARS1, FSTL4, EDIL3, ANKHD1, ETF1, LNPEP, SLC4A9, FAM81B, UQCRQ, TMEM167A, ZNF608, DND1, IL4, IK, HSD17B4, DNAJC18, ST8SIA4, FEM1C, RAPGEF6, ARL14EPL, HAPLN1, ATG10, ARRDC3, TRIM36, COX7C, NME5, CSNK1G3, HINT1, FAM13B, ALDH7A1, KLHL3, CDC23, IRF1, XTBD1, APC, SNX2, SLC22A4, MCTP1, MSH3, CXCL14, PRRC1, MEGF10, XRCC4, GLRX, SLCO4C1, SLC25A46, NR2F1, ERAP1, CATSPER3, ELL2, CDKL3, GFRA3, TMED7, CAMLG, MINAR2, RHOBTB3, RPS23
Column: BLOODA_ADV-2023-012125-mmc2.xlsx-Sppl_Tabl_S13_focal_genes_del-Unnamed_28

Genes (71): SACK1H, OPLAH, LY6H, MAPK15, FBXL6, RECQL4, ZNF707, PPP1R16A, LRRC14, RHPN1, ZNF16, MAF1, ZNF696, SPATC1, TOP1MT, GPAA1, PLEC, ZFTRAF1, VPS28, BOP1, EPPK1, C8orf82, SLC33A2, ZNF623, PARP10, DGAT1, GPT, CCDC166, TIGD5, SLC39A4, NAPRT, LRRC24, COMMD5, CYC1, MAFA, EXOSC4, ZNF517, ZFP41, CPSF1, MROH1, C8orf33, GLI4, RPL8, FOXH1, TONSL, ZNF7, GSDMD, SCX, GFUS, SLC52A2, NRBP2, WDR97, ADCK5, MROH6, SCRT1, ZNF251, PYCR3, CATSPERQ, ZC3H3, GPIHBP1, GRINA, ARHGAP39, KIFC2, ZNF250, ZNF34, SHARPIN, HGH1, PUF60, SCRIB, EEF1D, HSF1
Column: BLOODA_ADV-2023-012125-mmc2.xlsx-Sppl_Tabl_S13_focal_genes_del-Unnamed_29

Paper: PMC11222946 (part 2 of 2)
